Paper: PMC11185762 (part 1 of 3)
Source: Rummagene, which extracts columns of genes from supplementary tables. Genes are given as human symbols even where the study used another organism, and not in the table's order.

Column: media-2.xlsx-ATAC4wk_heatmap_ordered_peaks-Symbol; media-2.xlsx-ATAC4wk_WTNT_vsWTKD_peak_genes-Symbol
Genes (2427): AACS, ABAT, ABCA3, ABCB1, ABCB10, ABCB8, ABCB9, ABCC12, ABCC3, ABCC8, ABCG1, ABHD5, ABHD6, ABI2, ABLIM1, ABLIM2, ABLIM3, ABR, ABTB2, ABTB3, ACAA2, ACACA, ACAP2, ACAP3, ACAT1, ACKR3, ACOT12, ACOXL, ACSBG1, ACSF3, ACTB, ACTBL2, ACTL7B, ACTN2, ACTN4, ACTR3B, ACTRT1, ACTRT2, ACVR1C, ACVR2A, ADAM12, ADAM19, ADAM22, ADAM23, ADAM28, ADAMTS1, ADAMTS14, ADAMTS15, ADAMTS16, ADAMTS3, ADAMTS5, ADAMTSL1, ADCY3, ADCY5, ADCY8, ADCYAP1R1, ADD1, ADD2, ADGRA3, ADGRB1, ADGRL2, ADGRL4, ADIRF, AFAP1, AFF1, AFF3, AFG3L2, AGAP1, AGAP3, AGBL1, AGTPBP1, AHI1, AIG1, AKAP12, AKIRIN2, ALDH1A2, ALDH1B1, ALDH8A1, ALG10, ALG5, ALK, ALX1, AMHR2, AMIGO2, AMY1C, ANGPT1, ANGPT4, ANGPTL7, ANK1, ANKH, ANKK1, ANKRD10, ANKRD11, ANKRD2, ANKRD33B, ANKRD44, ANKRD7, ANKS1B, ANKS6, ANO1, ANO3, ANO4, ANO6, ANP32B, ANXA1, ANXA10, ANXA11, ANXA13, ANXA5, ANXA8L1, AOC1, AOPEP, AP1G2, APBA1, APBB1IP, APBB2, APCDD1L, APOBEC4, APOH, APP, AQP1, AQP3, ARAP1, ARAP2, ARC, ARFGAP3, ARG1, ARHGAP10, ARHGAP12, ARHGAP20, ARHGAP21, ARHGAP24, ARHGAP26, ARHGAP32, ARHGAP40, ARHGAP5, ARHGEF10L, ARHGEF12, ARHGEF2, ARHGEF28, ARHGEF38, ARHGEF40, ARHGEF5, ARHGEF9, ARID5A, ARK2C, ARL1, ARL14EPL, ARL4A, ARL4D, ARL6IP6, ARMCX2, ARMH1, ARMH3, ARPP21, ARRB1, ARRDC3, ARSI, ART1, ARVCF, ARX, ASAH2, ASAH2B, ASAP1, ASB4, ASB5, ASIC2, ASL, ASPSCR1, ASS1, ASTN2, ATF1, ATF3, ATF4, ATF7, ATG10, ATG16L1, ATP11A, ATP1A1, ATP1A2, ATP2A2, ATP2B2, ATP2B4, ATP5MC3, ATP6AP2, ATP6V0A2, ATP6V0D1, ATP6V1A, ATP6V1G1, ATP8B3, ATP8B4, ATP9A, ATRNL1, AUTS2, AVPR1A, AXIN1, B3GAT2, B3GLCT, B3GNT2, B4GALNT2, B4GALT5, BACH2, BAIAP2, BAMBI, BANK1, BANP, BARHL2, BAZ2A, BBC3, BBX, BCAP31, BCAR3, BCL11A, BCL2, BCL2L1, BCL2L10, BCL9, BCLAF1, BCR, BDH1, BDKRB1, BEND6, BEST3, BICD1, BIN1, BIVM, BMF, BMI1, BMP1, BMPR1A, BMPR1B, BNC2, BOC, BORCS7, BRD1, BRD3OS, BRD7, BRINP1, BRINP2, BTBD3, BTBD9, BTG3, BUB3, C11orf87, C11orf96, C14orf132, C16orf82, C1D, C1QL2, C1QTNF3, C1QTNF7, C1orf87, C20orf204, C2CD4A, C3orf18, C3orf52, C4orf17, C4orf33, C6orf15, C6orf62, C8B, C9orf72, CABIN1, CABLES1, CACFD1, CACHD1, CACNA1C, CACNA1D, CACNA1E, CACNA2D1, CACNA2D3, CACNG2, CADM1, CADPS, CADPS2, CALCOCO1, CALHM2, CAMK1G, CAMK2B, CAMK2D, CAMK4, CAMKMT, CAMSAP1, CAPN13, CAPN2, CAPS2, CAPZA2, CAPZA3, CARD11, CARD19, CARM1, CARS2, CASP9, CASR, CASZ1, CAV2, CAVIN4, CBFB, CBL, CBLB, CBLN1, CBX3, CBX8, CBY2, CCDC102B, CCDC138, CCDC141, CCDC149, CCDC159, CCDC171, CCDC190, CCDC196, CCDC33, CCDC59, CCDC60, CCDC69, CCDC70, CCDC71L, CCDC77, CCDC85C, CCDC88B, CCDC88C, CCDC9, CCDC90B, CCDC97, CCER2, CCIN, CCK, CCL1, CCL20, CCM2, CCN2, CCN3, CCNJL, CCNL1, CCNY, CCSAP, CCSER1, CCSER2, CCT8L2, CCZ1B, CD163L1, CD177, CD180, CD200R1L, CD24, CD248, CD300LB, CD4, CD44, CD58, CD5L, CD6, CD83, CD8B2, CD9, CDAN1, CDC14C, CDCA2, CDCA4, CDCA7, CDH11, CDH12, CDH18, CDH2, CDH20, CDH22, CDH23, CDH4, CDH5, CDH6, CDH7, CDH9, CDHR3, CDK12, CDK6, CDKAL1, CDKN1A, CDKN2B, CDKN3, CDS2, CEBPA, CELF2, CELF4, CELSR1, CEMIP, CENPE, CENPW, CEP104, CEP128, CEP162, CEP164, CEP19, CEP78, CEP85L, CERKL, CERS3, CERS6, CETP, CFAP184, CFAP20DC, CFAP410, CFAP58, CFAP99, CHCHD7, CHD1, CHD5, CHD6, CHD7, CHM, CHN1, CHN2, CHP2, CHRM3, CHRNA6, CHRNB3, CHRNB4, CHST8, CHST9, CHSY1, CIC, CIMIP1, CLCA1, CLCN4, CLDN23, CLEC2L, CLEC3B, CLIC4, CLIC5, CLN8, CLRN1, CLSTN1, CMIP, CMTM3, CMYA5, CNIH1, CNKSR2, CNKSR3, CNOT12, CNST, CNTF, CNTN1, CNTN3, CNTN5, CNTNAP2, CNTNAP5, COA7, COASY, COBL, COG5, COG6, COG7, COL15A1, COL16A1, COL28A1, COL4A2, COL6A3, COL9A1, COP1, COPG2, COPS8, COPZ1, COPZ2, COQ8A, CORO2B, CORT, COTL1, COX16, COX19, CPA5, CPB2, CPEB2, CPEB3, CPLANE2, CPLX2, CPNE4, CPPED1, CPQ, CPS1, CPXM2, CRABP1, CRABP2, CRACD, CRACR2A, CRADD, CRB1, CREB3L1, CREB5, CREBBP, CRHR1, CRIM1, CRLF2, CROCC2, CRTAC1, CRTAM, CRYBG1, CSGALNACT1, CSMD3, CSNK1D, CSNK1G1, CSNK2A3, CSRNP1, CSRNP3, CSRP2, CST2, CSTPP1, CTBP2, CTCF, CTDSP2, CTLA4, CTNNA1, CTNNA2, CTNNA3, CTNNBL1, CTRL, CTSB, CTXND2, CUBN, CUL3, CUX2, CWC22, CWC27, CWF19L2, CWH43, CXCR4, CXCR5, CYB561D2, CYFIP1, CYLC2, CYP11B2, CYP2C18, CYP46A1, CYRIA, CYS1, CYSLTR2, CYYR1, DAAM1, DAB1, DAB2IP, DACH1, DACH2, DAG1, DAGLA, DAPK1, DAPK2, DAZAP1, DBF4B, DCAF6, DCBLD2, DCC, DCD, DCLK1, DCLK2, DCSTAMP, DCTN3, DDC, DDI2, DDIT4, DDX18, DDX19A, DEFB112, DEFB136, DEK, DENND2A, DENND4C, DEPDC1, DEPTOR, DGKB, DHFR2, DHODH, DHRS12, DHRS7C, DHRSX, DHX32, DHX37, DIAPH1, DIAPH3, DICER1, DIO2, DIP2A, DIPK2A, DISC1, DISP3, DLC1, DLG2, DLGAP1, DLGAP2, DLGAP4, DMAC1, DMRTA2, DNAH14, DNAH2, DNAI1, DNAJB1, DNAJB11, DNAJB12, DNAJC18, DNAJC5B, DNAJC6, DNASE1L1, DNER, DNM1, DNM3, DNPEP, DOC2A, DOCK10, DOCK5, DPF3, DPP10, DPY19L1, DPYD, DRC2, DRC3, DRD1, DRD2, DSCAM, DSCAML1, DSPP, DTNB, DUS4L-BCAP29, DUSP1, DUSP16, DUX4, DYNC2H1, DZIP1L, EBF1, ECE1, ECRG4, EDAR, EDEM3, EDN3, EEFSEC, EFCAB5, EFL1, EFR3B, EGF, EGFL7, EGFR, EGLN3, EGR1, EGR2, EIF2AK3, EIF4A2, EIF4EBP1, EIF5A2, EIPR1, ELAPOR1, ELAPOR2, ELAVL2, ELAVL4, ELF2, ELK4, ELL, EML6, ENAH, ENDOD1, ENSA, ENTPD6, ENTREP1, ENTREP2, EPB41L3, EPDR1, EPHA3, EPHA4, EPHA6, EPHA7, EPHB1, EPM2A, EPN2, EPS8, EPSTI1, ERAP1, ERBB4, ERC1, ERC2, ERCC4, ERCC6L2, ERICH1, ERRFI1, ESR1, ETV1, ETV5, ETV6, EVA1C, EXOC4, EXOC6B, EXPH5, EXTL3, EYA1, EYA2, EYS, F3, FABP2, FABP3, FAHD2A, FAIM2, FAM107A, FAM107B, FAM110C, FAM133A, FAM13C, FAM149A, FAM163B, FAM167A, FAM171A1, FAM177B, FAM184A, FAM20A, FAM20C, FAM216B, FAM241B, FAM3C, FAM3D, FAM43B, FAM86B2, FAM90A26, FARP1, FARP2, FASLG, FASN, FASTKD2, FAT1, FAT3, FAXC, FBN1, FBXO15, FBXO22, FBXO31, FBXW11, FCGR2A, FCHSD2, FCRL5, FCRLA, FDXR, FEZ1, FEZ2, FGD2, FGD4, FGD5, FGF18, FGF6, FGF9, FGFBP3, FGFR1, FGFR2, FGGY, FHAD1, FHIP1A, FHIT, FHL1, FHL2, FHL5, FIGN, FILIP1L, FLNB, FLNC, FMN1, FMN2, FMNL2, FNBP1, FNDC7, FNDC9, FNTB, FOS, FOXB1, FOXK1, FOXL1, FOXO3, FOXP2, FRG2B, FRMD3, FRMD4A, FRMD5, FRMD6, FRMPD1, FRMPD3, FRMPD4, FRY, FSCB, FSCN1, FSIP1, FST, FSTL1, FSTL4, FSTL5, FTO, FUT8, FXYD2, FYN, FZD1, GAB1, GABARAPL2, GABBR2, GABRB1, GABRB3, GADD45A, GADD45B, GADD45G, GAL, GALC, GALNT14, GALNT15, GALNT2, GALNT8, GALNT9, GALNTL6, GALR1, GAN, GAP43, GARNL3, GARRE1, GAS1, GASK1B, GATA3, GATB, GCNT4, GCOM1, GDF11, GDF6, GDPD4, GET4, GFPT1, GFRA1, GFRA2, GGA2, GGCT, GGH, GGNBP2, GGTA1, GHITM, GIP, GIT2, GJA1, GJA3, GLDC, GLG1, GLI2, GLIS3, GLP2R, GLRA2, GLRX3, GLT8D2, GLUL, GMNC, GMPR, GNA12, GNAI1, GNAO1, GNAS, GNG4, GNG8, GNPNAT1, GNS, GOLGA6L4, GOLGA8B, GOLGA8K, GOLM1, GOT2, GP2, GPAM, GPANK1, GPATCH2L, GPC6, GPM6A, GPN2, GPR146, GPR149, GPR19, GPR55, GPR88, GPRC5C, GPRIN3, GPSM2, GRAMD1B, GRB10, GREM2, GRHL2, GRIA1, GRIA4, GRID1, GRID2, GRIK1, GRIK2, GRIK3, GRIK4, GRIN2A, GRIN2B, GRIP1, GRM3, GRM5, GRM8, GRPR, GRXCR1, GSN, GSR, GSTM3, GSTP1, GSX2, GTF2F2, GTF2I, GTF3C1, GUCA2B, GUCY1B1, GUCY2F, GULP1, GXYLT1, GYPC, H1-10, H3-3A, HABP2, HACD3, HACE1, HADH, HAPSTR1, HAS3, HBE1, HCN1, HCN4, HDAC4, HDAC5, HDAC7, HDAC8, HDDC2, HDGFL1, HDGFL3, HDLBP, HECW1, HECW2, HEG1, HERC1, HEXIM1, HEY1, HEY2, HFM1, HHAT, HHLA2, HID1, HIF3A, HINT1, HIP1, HIVEP1, HIVEP3, HLA-G, HMCN1, HMCN2, HMGA2, HMGCR, HMGXB4, HMX1, HNRNPA3, HNRNPD, HOXC13, HOXD8, HPS4, HRK, HS1BP3, HS3ST2, HS3ST4, HS3ST5, HSD17B12, HSP90AA1, HSPA12A, HSPA1A, HSPA6, HSPA8, HSPE1-MOB4, HTATSF1, HTR2A, HTR3A, HTR5A, HUS1, ICA1, ICE1, ID4, IDNK, IER2, IER3IP1, IER5, IFFO1, IFFO2, IFI27, IFIT2, IFNGR2, IGF1R, IGF2BP2, IGF2R, IGFBP3, IGFBP5, IGFBP7, IGFN1, IGSF22, IGSF9B, IL11, IL17D, IL17RA, IL1RAP, IL6R, IL7R, IMPA2, IMPG1, IMPG2, ING1, INHBE, INKA2, INPP4B, INPP5A, INPPL1, INSIG1, INSIG2, INSM1, INSM2, INTU, IP6K2, IPO5, IPO8, IQGAP1, IQSEC1, IQSEC2, IRAK1BP1, IRF2, IRS2, IRX1, IRX3, ISCA1, ISL1, ITGA1, ITGA11, ITGA6, ITGA9, ITGB1, ITGB5, ITGBL1, ITPR1, ITPR2, ITPRID2, IYD, IZUMO3, IZUMO4, JADE1, JAG1, JAK1, JAZF1, JUN, KALRN, KANSL1L, KAT2B, KAT6A, KAT6B, KAZN, KBTBD12, KBTBD8, KCNA5, KCNAB2, KCNB1, KCNB2, KCNC4, KCND2, KCNG1, KCNG3, KCNH6, KCNIP1, KCNIP4, KCNJ2, KCNJ3, KCNJ8, KCNK1, KCNK10, KCNMA1, KCNMB2, KCNN1, KCNN4, KCNQ1, KCNS1, KCNS3, KCNU1, KCNV2, KCTD10, KCTD12, KCTD3, KDM3B, KDM4B, KDM4C, KDR, KDSR, KHDRBS2, KIAA0040, KIAA0232, KIAA0319, KIAA0319L, KIAA0586, KIAA0825, KIAA1328, KIAA1671, KIF13A, KIF13B, KIF16B, KIF18B, KIF26B, KIF27, KIF2B, KIF3B, KIF5C, KITLG, KL, KLF10, KLF13, KLF3, KLF5, KLF6, KLF7, KLF9, KLHL14, KLHL15, KLHL2, KLHL20, KLHL29, KMT5C, KRAS, KRR1, KRT13, KRT20, KRT24, KRT86, KRTAP5-11, KSR1, L3MBTL3, LAMA4, LAMC1, LAPTM5, LARGE1, LARP6, LARP7, LARS2, LBX2, LCN9, LCOR, LDHA, LDLR, LDLRAD3, LDLRAP1, LEMD2, LGALS3, LGR6, LHFPL6, LHX4, LIFR, LIG4, LIMCH1, LIMK1, LIPH, LIX1, LMAN2, LMNTD1, LMO1, LMO2, LMO3, LMO7, LMX1A, LNPK, LNX1, LOC102723971, LPIN2, LPP, LRBA, LRCOL1, LRFN5, LRIG1, LRMDA, LRP12, LRP1B, LRPAP1, LRRC1, LRRC23, LRRC47, LRRC4C, LRRC7, LRRFIP1, LRRFIP2, LRRK2, LRRN2, LRRTM4, LSAMP, LSM8, LTBP1, LUZP2, LYRM9, LYSMD2, LYST, LYZL4, LZTS1, MAB21L3, MACF1, MACIR, MACROD2, MAF, MAFB, MAGEF1, MAGI1, MAGI2, MAGI3, MALRD1, MALSU1, MAML2, MAMLD1, MAN1A1, MAN1C1, MAN2A1, MANF, MAP10, MAP1B, MAP2, MAP2K3, MAP3K19, MAP3K2, MAP3K4, MAP3K6, MAP3K7, MAP3K9, MAP4, MAP4K3, MAP7, MAPK10, MAPK13, MAPK4, MAPK8IP1, MAPKAP1, MAPRE2, MAPT, MARK1, MARK2, MARK3, MARVELD3, MAT2B, MATN1, MAZ, MBD2, MBD6, MBL2, MBNL2, MBP, MC2R, MCC, MCF2L2, MCM5, MCUR1, MDFIC2, MDGA1, MDGA2, MDM4, ME3, MED12L, MED13L, MED30, MEF2C, MEGF10, MEGF11, MEIS1, MEIS2, MELTF, MERTK, METAP1, METTL17, METTL24, METTL2B, MEX3B, MFGE8, MFSD1, MGAT3, MGAT5, MIA2, MICAL3, MICALL1, MIDN, MINAR1, MKNK2, MLANA, MLLT1, MLLT10, MLLT3, MLXIPL, MMADHC, MMD, MMP20, MMS22L, MMUT, MPC1, MPLKIP, MPP7, MPST, MPV17, MRM1, MROH2B, MROH5, MRPL15, MRPL33, MRPS10, MRPS22, MRPS6, MRTFB, MSANTD4, MSI2, MSR1, MSRA, MSRB3, MSX1, MTARC1, MTCH1, MTCL1, MTCL2, MTCL3, MTERF1, MTIF3, MTMR3, MTPN, MTR, MTSS1, MTUS2, MUC3A, MYADM, MYB, MYH15, MYH7B, MYLIP, MYO10, MYO16, MYO18A, MYO18B, MYO1B, MYO1D, MYO1E, MYO9B, MYOCD, MYOM2, MYPN, MYRIP, MYT1, MYT1L, N4BP1, NAA35, NABP1, NALCN, NALF1, NAMPT, NAT10, NAV1, NAV2, NAV3, NBEA, NBPF14, NCALD, NCAPH2, NCK2, NCKAP1, NCKAP5, NCOA2, NCOR2, NDFIP1, NDFIP2, NDN, NDNF, NDRG1, NDST1, NDST4, NDUFA12, NDUFV3, NEB, NEBL, NECAB1, NECTIN4, NEDD4L, NEDD9, NEFM, NEK11, NEK6, NEK7, NELL1, NENF, NEO1, NES, NEUROD2, NFAT5, NFATC2, NFE2L1, NFE2L2, NFE2L3, NFIA, NFIB, NFIX, NFKB1, NFYC, NGEF, NGF, NHLH1, NHLH2, NHLRC3, NHSL1, NIBAN1, NID1, NIM1K, NIPAL2, NKAIN2, NKAIN3, NKIRAS1, NKX2-6, NKX6-1, NLN, NLRP1, NMBR, NME7, NMNAT2, NMS, NMT2, NMUR1, NMUR2, NOD1, NOS1, NOS2, NOSIP, NOSTRIN, NOX3, NPAS3, NPB, NPFFR2, NPHP1, NPHP4, NPIPA1, NPIPA7, NPIPB3, NPPC, NPR2, NPR3, NPS, NPTX1, NPTX2, NPY, NR3C1, NRCAM, NRDC, NREP, NRG1, NRG3, NRIP1, NRP1, NRXN1, NRXN2, NRXN3, NSG2, NSMCE1, NSMCE2, NTAQ1, NTF3, NTM, NTRK2, NUAK1, NUBP1, NUBPL, NUDCD1, NUDT12, NUDT4, NUDT7, NUF2, NUP210, NUP35, NXN, NXPE2, NYAP2, OAT, OC90, OCA2, OCIAD2, OLA1, OLFML2A, ONECUT3, OPCML, OPN1MW, OPN5, OPRK1, OR13A1, OR13C8, OR2A14, OR4E1, OR5A2, OR6K3, OR7D2, OSBP2, OSBPL10, OSBPL9, OTC, OTOR, OTUD7A, OTUD7B, OXCT1, P2RY1, PABPC1, PABPC5, PACRG, PACSIN1, PADI1, PAFAH2, PAG1, PAH, PAK1, PAK6, PALMD, PAM, PANX1, PAPOLG, PAPPA, PAPPA2, PAPSS1, PARD3, PARD3B, PARD6B, PARN, PARP9, PARVB, PATE2, PAX2, PAX8, PBX1, PBX3, PC, PCBP3, PCDH7, PCDH9, PCDHA6, PCED1B, PCGF1, PCID2, PCMTD1, PCNX2, PDAP1, PDCD5, PDCD6IP, PDE10A, PDE1B, PDE1C, PDE4D, PDE7B, PDE8A, PDGFD, PDGFRA, PDHX, PDIA5, PDK2, PDLIM3, PDLIM5, PDP1, PDZRN3, PDZRN4, PEBP4, PELI2, PFDN2, PFDN4, PFKP, PGBD2, PHACTR1, PHACTR3, PHC2, PHF20, PHF21A, PHF21B, PHF7, PHIP, PI4KB, PIGU, PIGX, PIK3C2G, PIK3R1, PIM1, PIP5K1A, PIP5K1B, PIP5K1C, PITPNC1, PITPNM2, PITRM1, PITX2, PKD1L2, PKHD1, PKIB, PKNOX1, PKNOX2, PKP4, PLAAT1, PLAAT3, PLAG1, PLAGL1, PLAT, PLB1, PLCB1, PLCB4, PLCH1, PLCL2, PLCXD3, PLD5, PLEK2, PLEKHA6, PLEKHA7, PLEKHG5, PLEKHG7, PLEKHM1, PLEKHM3, PLGLB2, PLGRKT, PLPPR1, PLPPR4, PLXNA2, PLXNA4, PMAIP1, PMP22, PNLIPRP3, PNMA2, PNOC, PNPLA5, POC1A, PODN, POFUT3, POLE4, POLQ, POLR2A, POLR3A, POLR3B, POLR3G, POMC, POMT2, POP4, POPDC2, PPA2, PPARG, PPARGC1A, PPFIA1, PPIF, PPL, PPM1E, PPM1H, PPP1R12B, PPP1R15A, PPP1R21, PPP1R37, PPP1R3C, PPP1R7, PPP2R1A, PPP2R2B, PPP2R3A, PPP2R5A, PRDM11, PRDM14, PRDM15, PRDM16, PRDM6, PRELID2, PREP, PREX1, PREX2, PRICKLE1, PRICKLE2, PRIM2, PRKACG, PRKAG2, PRKAR2B, PRKCB, PRKCE, PRKCH, PRKCI, PRKD1, PRKD3, PRKG1, PRKG2, PRKN, PRL, PRMT8, PRNP, PROKR2, PROX1, PRPF40B, PRR16, PRR23E, PRR5, PRR5L, PRSS12, PRSS23, PRTG, PSAP, PSAPL1, PSAT1, PSD3, PSG1, PSG11, PSG7, PSKH2, PSMA1, PSMD1, PTBP3, PTCH1, PTER, PTGES, PTGFR, PTGFRN, PTHLH, PTK2B, PTMA, PTP4A1, PTPA, PTPN2, PTPN21, PTPN3, PTPRD, PTPRF, PTPRG, PTPRM, PTPRR, PTRHD1, PWWP2A, PXDC1, PXDNL, PXN, PXYLP1, PYGB, PYGL, QDPR, QKI, QSOX2, QTMAN, RAB11FIP3, RAB27B, RAB28, RAB32, RAB7A, RABL3, RAC1, RAC2, RACGAP1, RAD23B, RAD50, RAD51B, RAI1, RAI14, RALGAPA2, RALGDS, RALGPS1, RALYL, RANBP17, RANBP3L, RAP1GAP, RAPGEF1, RAPGEF4, RASA3, RASA4, RASEF, RASGEF1B, RASGRF2, RASSF10, RASSF3, RBBP6, RBCK1, RBFOX1, RBFOX2, RBFOX3, RBM17, RBM20, RBM24, RBM43, RBM7, RBMS3, RCC2, RCL1, RCN1, RCOR3, RDH12, REEP3, RELT, RERE, REST, RET, RFPL4B, RFX2, RFX3, RGMA, RGMB, RGS17, RGS18, RGS2, RGS20, RGS3, RGS4, RGS6, RHBDL3, RHOA, RHOB, RHOH, RHOU, RIC8B, RIMBP2, RIN1, RIT2, RMND5A, RND3, RNF125, RNF144A, RNF145, RNF148, RNF150, RNF182, RNF212, RNFT2, ROBO1, ROCK1, ROPN1B, ROR2, RORA, RPAP3, RPE65, RPH3A, RPL10L, RPL21, RPL3, RPL38, RPRD1B, RPS19BP1, RPS29, RPS6KA1, RPS6KA2, RPS6KA3, RPS6KA5, RPS6KC1, RPTOR, RRAGC, RRP12, RRP15, RSPO2, RTF2, RTKN, RTKN2, RTN4, RUBCNL, RUNX1, RUNX1T1, RXFP2, RXRA, RYR2, S100A2, S100PBP, S1PR4, SALL1, SALL3, SAMD11, SAMD4A, SAMD5, SAMSN1, SARDH, SARM1, SASH1, SATB2, SAXO1, SAXO6, SAYSD1, SBF2, SCAF8, SCAI, SCARA3, SCARB1, SCG2, SCGB1C1, SCGB1C2, SCGB3A2, SCML4, SCN10A, SCN3B, SCN5A, SCRT2, SCUBE1, SDC1, SDK1, SDK2, SEC31B, SEL1L3, SELPLG, SEM1, SEMA3A, SEMA3C, SEMA3E, SEMA4A, SEMA4D, SEMA5A, SEMA5B, SEMA6D, SERGEF, SERINC5, SERP2, SERPINA7, SERPINB4, SERPINE2, SERPING1, SERTAD2, SESTD1, SETD7, SETMAR, SEZ6L, SFMBT2, SFSWAP, SGCD, SGIP1, SGK1, SGMS1, SGPP1, SH3BP4, SH3BP5, SH3GL1, SH3PXD2B, SH3RF2, SHANK2, SHB, SHC4, SHISA2, SHISA9, SHLD1, SHOX2, SHROOM3, SIK2, SIK3, SIL1, SIPA1L1, SIPA1L2, SIRT5, SKAP1, SKAP2, SKI, SKIDA1, SKIL, SLC12A8, SLC14A2, SLC16A9, SLC17A4, SLC17A6, SLC17A9, SLC18A1, SLC1A2, SLC22A2, SLC22A5, SLC24A2, SLC24A4, SLC24A5, SLC25A15, SLC25A28, SLC25A36, SLC25A45, SLC25A48, SLC25A51, SLC26A7, SLC2A13, SLC30A8, SLC35E4, SLC35F1, SLC35F4, SLC35F6, SLC35H1, SLC38A11, SLC39A10, SLC39A9, SLC43A3, SLC44A1, SLC44A5, SLC67A1, SLC6A6, SLC7A1, SLC9A1, SLC9C2, SLC9D1, SLCO3A1, SLIT1, SLIT2, SLIT3, SLITRK1, SLMAP, SMAD2, SMAD5, SMAD7, SMARCA1, SMARCA2, SMARCA4, SMARCD2, SMC6, SMG6, SMIM20, SMIM21, SMIM23, SMIM29, SMIM43, SMNDC1, SMOC1, SMPD3, SMTNL2, SMYD4, SNAI1, SNAI2, SNAP25, SNCA, SND1, SNN, SNTG1, SNTG2, SNX29, SNX31, SNX9, SOBP, SOCS1, SOCS6, SOD3, SORBS1, SORBS2, SORCS1, SORCS3, SORL1, SOX6, SP8, SPACA1, SPARC, SPATA1, SPATA12, SPATA31D1, SPATC1L, SPATS1, SPATS2L, SPDL1, SPIN1, SPINK2, SPIRE1, SPMIP9, SPOCK1, SPON1, SPOPL, SPRED2, SPRR4, SPRY2, SPSB1, SPTAN1, SPTBN1, SPTBN2, SPTBN4, SREBF2, SRGAP3, SRPRB, SRRM3, SRSF2, SRSF3, SRXN1, SS18, SSBP2, SSBP3, SSPN, SSR3, SSX2IP, ST3GAL1, ST3GAL2, ST6GAL1, ST6GAL2, ST6GALNAC3, ST6GALNAC4, ST7, ST7L, STAG1, STARD10, STC1, STK17A, STK3, STK32B, STK32C, STK33, STK35, STN1, STOX2, STPG4, STRN, STX17, STX1A, STXBP1, STXBP6, SUGP1, SULF1, SUSD6, SV2C, SVIL, SYBU, SYN3, SYNDIG1, SYNGR1, SYNJ2, SYNPO2, SYPL1, SYT1, SYT13, SYT14, SYT16, SYT2, SYT6, SYT9, SYTL3, TACR1, TADA1, TAF15, TAFA1, TAFA5, TANC1, TAOK1, TAOK3, TAS2R41, TBC1D1, TBC1D16, TBC1D21, TBC1D2B, TBC1D5, TBC1D8, TBCEL, TBPL1, TBPL2, TBX15, TBX19, TBX3, TCAF2, TCAIM, TCF25, TCF7L2, TCTN1, TDRD15, TDRP, TEAD1, TEAD3, TEAD4, TECRL, TECTA, TENM1, TENM2, TENM3, TENM4, TENT4A, TENT5A, TENT5B, TEX2, TEX26, TEX51, TFDP3, TFEC, TGIF1, TGM2, TGM6, THADA, THAP12, THBS1, THBS2, THBS4, THPO, THRAP3, THRB, THSD4, THSD7B, THTPA, TIAM1, TIAM2, TIMD4, TIMP2, TIPARP, TJP1, TLE1, TLK2, TMC1, TMC7, TMCC1, TMCO4, TMED3, TMEFF2, TMEM108, TMEM117, TMEM120B, TMEM130, TMEM131L, TMEM132B, TMEM132E, TMEM167A, TMEM17, TMEM170B, TMEM177, TMEM178B, TMEM18, TMEM184A, TMEM215, TMEM232, TMEM238L, TMEM242, TMEM26, TMEM260, TMEM263, TMEM38A, TMEM40, TMEM50B, TMEM63C, TMEM65, TMEM87B, TMOD3, TMPRSS15, TMTC1, TMTC2, TMTC3, TMTC4, TNFRSF10A, TNFRSF10B, TNFRSF10C, TNFRSF12A, TNFRSF19, TNFRSF1A, TNFSF11, TNIP2, TNIP3, TNKS, TNNI3, TNNI3K, TNNT1, TNR, TNRC6B, TNS3, TNS4, TOM1L1, TOM1L2, TOX2, TOX3, TP53AIP1, TP53BP2, TPBG, TPBGL, TPD52, TPK1, TPST2, TRA2B, TRABD2B, TRAF3IP2, TRAF6, TRAK1, TRAK2, TRAPPC9, TRHDE, TRIB1, TRIM2, TRIM24, TRIM29, TRIM3, TRIM43, TRIM43B, TRIM62, TRIO, TRPC3, TRPC4, TRPC5OS, TRPM8, TRPS1, TRUB2, TSC22D1, TSEN2, TSEN34, TSEN54, TSHZ2, TSHZ3, TSLIG3A, TSN, TSNARE1, TSPAN11, TSPAN18, TSPAN8, TSPAN9, TSSK1B, TTC29, TTC34, TTC7B, TTC8, TTF2, TTLL11, TTLL4, TTLL5, TTYH1, TUBB4B, TUG1, TUNAR, TUSC1, TWIST2, TXNDC5, UBASH3B, UBC, UBE2O, UBE2U, UBE3A, UBE3D, UBR4, UBTF, ULK4, UNC5B, UNC5CL, UNC5D, UNC93A, UNC93B1, UNK, UPK3BL2, UPP1, UQCC1, UQCRB, UQCRFS1, URB2, URI1, USP11, USP20, USP3, USP51, UTP6, UVRAG, UVSSA, UXS1, VAMP4, VAMP7, VAPA, VAPB, VASH1, VAT1L, VAV2, VEGFA, VEGFC, VOPP1, VPS13A, VPS35L, VPS41, VRK2, VSTM2A, VSTM4, VWA3B, VXN, WASF3, WDR1, WDR25, WDR59, WDR7, WDR72, WDR74, WDR89, WEE1, WFS1, WIPI1, WNT11, WSCD1, WSCD2, WT1, WWOX, XKR4, XPNPEP1, XPO1, XPO4, XPO6, XPO7, XPR1, XRCC4, YIPF5, YPEL5, YTHDF3, YWHAE, YWHAQ, YY1, ZBTB17, ZBTB18, ZBTB2, ZBTB20, ZBTB38, ZBTB7C, ZC3H12C, ZC3H15, ZCCHC24, ZDHHC14, ZFAND3, ZFAND5, ZFAT, ZFHX3, ZFP64, ZFPM2, ZHX1-C8orf76, ZHX2, ZIC2, ZIC5, ZKSCAN2, ZMIZ1, ZMPSTE24, ZNF143, ZNF217, ZNF251, ZNF280B, ZNF281, ZNF318, ZNF326, ZNF366, ZNF367, ZNF385B, ZNF385D, ZNF395, ZNF423, ZNF438, ZNF462, ZNF519, ZNF521, ZNF585B, ZNF589, ZNF592, ZNF596, ZNF600, ZNF608, ZNF609, ZNF639, ZNF658, ZNF664, ZNF664-RFLNA, ZNF688, ZNF703, ZNF706, ZNF804B, ZNF831, ZNF878, ZNF891, ZNRF2, ZNRF3, ZP1, ZPBP, ZPLD1, ZSWIM7, ZXDC, ZZEF1

Column: media-2.xlsx-ATAC2wk_V337Mnt_V337Mkd_peaks-Symbol
Genes (6): CELF1, DUX4, HFM1, MAPT, PHF21A, RTN4

Column: media-2.xlsx-ATAC4wk_V337Mnt_V337Mkd_peaks-Symbol
Genes (21): ACO2, ATXN10, BCAR3, BOC, CDC7, DIS3L2, EXD3, GLI2, IGFL3, INTU, KCNU1, MAPT, MARCHF6, NDUFAF6, NR2F1, PARP11, PLD5, RGMA, SARS1, STX8, VAT1L

Column: media-2.xlsx-ATAC2wk_KD_V337M_intersect_peak-Symbol
Genes (478): ABCA3, ABR, ACACA, ACAP2, ACO1, ACSL3, ACTR3B, ADAMTS19, ADAMTS5, ADORA1, AFF3, AFG3L2, AGAP1, AGAP3, AGTPBP1, ALDH1A2, ALDH3B2, ALMS1, AMY1C, ANGPTL7, ANKRD10, ANKRD6, ANO4, APBA2, APP, ARHGAP22, ARHGAP28, ARHGAP40, ARHGEF40, ARL4A, ARPP21, ARRDC3, ARSI, ASAH2, ASAH2B, ASAP2, ASB4, ASIC2, ASMT, ASMTL, ATG10, ATP1A1, ATP1B1, ATXN7L3, AUH, BANP, BAZ2A, BBC3, BCL2L14, BCL9, BMP2, BMPR1B, BPNT2, BRD3OS, BTBD3, BTG3, C11orf96, C14orf180, C1QTNF3, C1orf21, C4orf33, CACNB2, CAMK1G, CARM1, CASZ1, CCDC148, CCDC159, CCDC190, CCDC33, CCDC88B, CCDC90B, CCL1, CCSER2, CD244, CD5L, CD82, CDCA2, CDH11, CDH20, CDH4, CDH6, CDH8, CDKAL1, CDKN2B, CELF2, CEP152, CERS5, CFAP410, CHAT, CHD4, CHD5, CHD7, CHD9, CHST8, CLEC2L, CLEC3B, CLIP1, CMKLR1, CNKSR3, CNTLN, CNTNAP3, CPEB2, CRIM1, CRTAC1, CRYBG1, CSGALNACT1, CTBP2, CTNND2, CWH43, CYB561D2, CYRIA, CYTH3, CYYR1, DAB1, DCD, DCN, DDIT4, DDX18, DDX54, DEF8, DEFB112, DEFB136, DIP2A, DNAH14, DNAJC22, DSCAM, DSCAML1, DTNBP1, DYNC1I1, DYNC2H1, EBF1, EBF2, EDA, EDEM1, EEA1, EEF2KMT, EFR3B, EGF, EIF5A2, ELF2, ENTPD6, EPHA1, ERRFI1, EYA2, FABP2, FAIM2, FAM107B, FAM171A1, FAM86B2, FAR1, FASTKD2, FBXL12, FDFT1, FGFBP3, FHL5, FNBP1, FNDC11, FOXB1, FSTL5, FUT8, GALNT10, GALNT18, GALNTL6, GAP43, GAPDH, GATA3, GET1, GET4, GGTA1, GHITM, GIMAP7, GLUL, GNAI1, GNPDA2, GNRH2, GPAM, GPBP1, GREM2, GRIK3, GRIN2B, GRIP1, GRM3, GTF2F2, GULP1, GZF1, HABP2, HABP4, HCN1, HEBP2, HECW2, HFM1, HHAT, HIP1, HIVEP3, HMX1, HNRNPA1L2, HNRNPA3, HNRNPD, HS6ST1, ICE1, IFFO2, IGSF22, IGSF8, IMPA2, INSIG1, INSM2, IPCEF1, IQGAP1, IRF2BP2, ITGA11, ITGA6, JAZF1, KALRN, KAT6B, KBTBD8, KCNA10, KCND2, KCNG1, KCNMB2, KCNS2, KCNS3, KIAA0040, KIAA1549L, KIAA1671, KIF5C, KL, KLF13, KLF3, KLF5, KLF6, KLHL2, KLHL29, KRAS, LAMC1, LARP7, LCP1, LEPR, LHFPL6, LMO3, LRATD1, LRCOL1, LRIG2, LRRC4C, LRRC7, LRRK2, LRRN2, LSAMP, LSM8, LUZP2, LZTS1, MACF1, MAFB, MAP1B, MAP6, MAPK10, MAPT, MAZ, MCOLN2, MCTP1, MDGA1, MED30, MEGF10, MIA2, MME, MMS22L, MRM1, MRPL38, MSRA, MSX2, MTMR3, MTPN, MTR, MYL10, MYLIP, MYLK, NAA35, NALCN, NAT10, NCALD, NCK2, NCKAP5, NCOR2, NDEL1, NDST4, NDUFA11, NDUFA12, NEBL, NFASC, NHLH1, NIM1K, NIPAL3, NKIRAS1, NOL4L, NOX3, NOXO1, NPB, NPC2, NPIPA7, NPTX2, NTM, NTS, NUAK1, NUDCD1, NUDT16, NYAP2, OCA2, ONECUT1, OPN5, OR10A5, OR10R2, OR6C75, OTOP2, P2RY1, PABPC1, PACSIN1, PARD6B, PARP2, PBX1, PCDH8, PCDH9, PCNX1, PCNX2, PCSK5, PDCD6IP, PDE10A, PDE1A, PDE4D, PDGFD, PDP1, PHF3, PID1, PIM1, PKIB, PKNOX2, PLCD1, PLEKHG1, PLEKHG4B, POM121L12, PPARG, PPFIA1, PPP1R16B, PPP1R7, PPP2R5A, PRDM16, PREP, PRICKLE1, PRICKLE2, PRKCB, PROKR2, PRXL2B, PSAT1, PSMA1, PTBP3, PTCH1, PTGFR, PTGFRN, PTP4A3, PTPRG, RAB20, RAB30, RAD50, RASA3, RBM43, RBMS3, RCL1, RDH14, RERE, RFX6, RGS18, RGS4, RHOB, RIC8B, RIMBP2, RIT2, RNF148, RORA, RPTOR, RUNX1, RXRG, SALL1, SAMSN1, SCARA3, SCD, SCN3B, SDK2, SEC31B, SEMA3E, SEPTIN10, SERPING1, SERTAD2, SETD3, SFRP4, SGCD, SGIP1, SGMS1, SH3PXD2B, SHC2, SHOX2, SIL1, SKIDA1, SLC14A2, SLC22A23, SLC28A1, SLC35H1, SLC38A12, SLC4A10, SLC6A2, SLIT1, SMAD2, SMARCA2, SORCS1, SORL1, SPATC1L, SPRED2, SRGAP2B, STAG1, STARD9, STIP1, STK17A, STMN1, STT3B, SUGP1, SULF1, SYT16, TAFA1, TBX15, TEK, TENM4, TIMD4, TMEM170B, TMEM18, TMTC1, TMTC2, TNR, TPK1, TRABD2B, TRIM24, TRIM43B, TRPC4, TSLIG3A, TSLIG3B, TSNARE1, TTC29, TTLL11, TTLL4, TUBB4B, UBE3D, UBE4B, ULK1, UNC5C, UNC5D, UNC79, VAMP7, VANGL1, VAT1L, VTI1A, VWA3B, VWC2, WDR25, WNK2, WSCD2, YWHAQ, ZBTB1, ZBTB18, ZBTB7C, ZFHX3, ZNF143, ZNF251, ZNF326, ZNF366, ZNF367, ZNF532, ZNF608, ZNF665, ZNF703, ZPBP, ZRANB1, ZSCAN1

Column: media-2.xlsx-ATAC2wk_WTNTvsWTKD_peak_genes-Symbol
Genes (583): AAR2, ABCA3, ABR, ACACA, ACAP2, ACO1, ACSL3, ACTBL2, ACTR3B, ADAM19, ADAMTS19, ADAMTS5, ADORA1, AFF3, AFG3L2, AGAP1, AGAP3, AGTPBP1, AKR1E2, ALDH1A2, ALDH3A2, ALDH3B2, ALMS1, AMY1C, ANGPTL7, ANKDD1B, ANKRD10, ANKRD6, ANO4, AP2A1, AP3M2, APBA2, APP, ARHGAP22, ARHGAP28, ARHGAP40, ARHGEF40, ARL4A, ARPP21, ARRDC3, ARSI, ASAH2, ASAH2B, ASAP2, ASB4, ASIC2, ASMT, ASMTL, ASNS, ATG10, ATOSB, ATP1A1, ATP1B1, ATP8A2, ATXN7L3, AUH, BANP, BARHL1, BAZ2A, BBC3, BCL2L14, BCL9, BLCAP, BMP2, BMPR1B, BPNT2, BRD3OS, BTBD3, BTG3, C11orf96, C14orf180, C1QTNF3, C1orf21, C4orf33, CACNB2, CAMK1G, CAMKMT, CARM1, CASZ1, CCBE1, CCDC148, CCDC159, CCDC190, CCDC33, CCDC88B, CCDC90B, CCL1, CCM2L, CCSER2, CD244, CD5L, CD82, CDCA2, CDH11, CDH20, CDH4, CDH6, CDH8, CDKAL1, CDKN2B, CELF2, CEMIP, CEP152, CERS5, CETN2, CFAP410, CHAT, CHD4, CHD5, CHD7, CHD9, CHFR, CHGA, CHST8, CIC, CLEC2L, CLEC3B, CLIP1, CMKLR1, CNKSR3, CNTLN, CNTNAP3, CPEB2, CRACR2A, CRIM1, CRTAC1, CRYBG1, CSGALNACT1, CTBP2, CTNND2, CWH43, CYB561D2, CYRIA, CYTH3, CYYR1, DAB1, DCBLD2, DCD, DCN, DDIT4, DDX18, DDX54, DEAF1, DEF8, DEFB112, DEFB136, DIP2A, DIPK2A, DMRTA2, DNAH14, DNAJC22, DNM1L, DOCK5, DSCAM, DSCAML1, DTNBP1, DYNC1I1, DYNC2H1, EBF1, EBF2, EDA, EDEM1, EEA1, EEF2KMT, EFNA3, EFR3A, EFR3B, EGF, EIF5A2, ELF2, ENSA, ENTPD6, EPB41L3, EPHA1, ERRFI1, EYA2, EYS, FABP2, FAIM2, FAM107B, FAM171A1, FAM86B2, FAR1, FASTKD2, FAT3, FBXL12, FDFT1, FGFBP3, FHL5, FLYWCH1, FNBP1, FNDC11, FOXB1, FRMD4A, FRMPD4, FSTL5, FUT8, FZD8, GALNT10, GALNT18, GALNTL6, GALR1, GAP43, GAPDH, GATA3, GET1, GET4, GGTA1, GGTLC2, GHITM, GIMAP7, GLUL, GNAI1, GNB5, GNPDA2, GNRH2, GPAM, GPBP1, GPR137C, GREM2, GRIK3, GRIN2B, GRIP1, GRM3, GTF2F2, GULP1, GZF1, HABP2, HABP4, HCN1, HEBP2, HECW2, HFM1, HHAT, HIP1, HIVEP3, HMX1, HNRNPA1L2, HNRNPA3, HNRNPD, HS6ST1, ICE1, IFFO2, IGLL1, IGSF22, IGSF8, IMPA2, IMPG2, INSIG1, INSM2, IPCEF1, IQGAP1, IRF2BP2, ITGA11, ITGA6, JAZF1, JUNB, KALRN, KAT6B, KBTBD8, KCNA10, KCNA2, KCND2, KCNG1, KCNMB2, KCNS2, KCNS3, KIAA0040, KIAA1549L, KIAA1671, KIF3B, KIF5C, KL, KLF13, KLF3, KLF5, KLF6, KLHDC8A, KLHL2, KLHL29, KMT5C, KRAS, LAMC1, LARP7, LCP1, LEPR, LHFPL6, LMO1, LMO3, LOXL4, LRATD1, LRCOL1, LRIG2, LRP3, LRRC4C, LRRC7, LRRK2, LRRN2, LSAMP, LSM8, LUZP2, LZTS1, MACF1, MAFB, MAGI3, MAL2, MAN1A1, MAP1B, MAP2, MAP6, MAPK10, MAPT, MAZ, MCOLN2, MCTP1, MDGA1, MED30, MEGF10, MIA2, MME, MMS22L, MRM1, MRPL38, MSRA, MSX2, MTMR3, MTPN, MTR, MYL10, MYLIP, MYLK, NAA35, NACAD, NALCN, NAT10, NCALD, NCK2, NCKAP5, NCOR2, NDEL1, NDST4, NDUFA11, NDUFA12, NEBL, NEK6, NEU1, NFASC, NGRN, NHLH1, NHLRC3, NIM1K, NIPAL3, NKIRAS1, NOL4L, NOX3, NOXO1, NPB, NPC2, NPIPA7, NPTX2, NTM, NTS, NUAK1, NUDCD1, NUDT16, NYAP2, OCA2, ONECUT1, OPN5, OR10A5, OR10R2, OR6C75, OR6V1, OSBP2, OTOP2, P2RY1, PABPC1, PACSIN1, PALM2AKAP2, PARD3, PARD6B, PARP2, PBX1, PCDH8, PCDH9, PCNX1, PCNX2, PCP4, PCSK5, PDCD6IP, PDE10A, PDE1A, PDE4D, PDGFD, PDP1, PHF3, PID1, PIK3R3, PIM1, PIP4P1, PKIB, PKNOX2, PKP1, PLCB1, PLCD1, PLEKHG1, PLEKHG4B, PLXNA2, POM121L12, PPARG, PPFIA1, PPP1R16B, PPP1R7, PPP2R2C, PPP2R5A, PRDM16, PREP, PRICKLE1, PRICKLE2, PRKCB, PRKCE, PROKR2, PRXL2B, PSAT1, PSMA1, PTBP3, PTCH1, PTGFR, PTGFRN, PTP4A3, PTPRG, RAB20, RAB30, RAB3C, RAD50, RASA3, RBM43, RBMS3, RCL1, RDH14, RERE, RFX6, RGS18, RGS2, RGS4, RHOB, RIC8B, RIMBP2, RIMOC1, RIPPLY2, RIT2, RNF148, RORA, RPTOR, RUMY3, RUNX1, RXRG, SALL1, SAMSN1, SAP130, SCARA3, SCD, SCN3B, SDK2, SEC31B, SEMA3E, SEPTIN10, SERPING1, SERTAD2, SETD3, SFRP4, SFXN2, SGCD, SGIP1, SGMS1, SH3PXD2B, SHC2, SHOX2, SIL1, SKIDA1, SLC14A2, SLC17A9, SLC19A2, SLC22A23, SLC28A1, SLC35H1, SLC38A12, SLC4A10, SLC6A2, SLIT1, SMAD2, SMARCA2, SORCS1, SORL1, SPATC1L, SPRED2, SPTLC2, SRGAP2B, SRGAP2C, SSPN, ST3GAL2, ST6GAL1, STAG1, STARD9, STIP1, STK17A, STMN1, STT3B, SUGP1, SULF1, SYT16, SYT6, TAC1, TAF15, TAFA1, TBX15, TEK, TENM4, TFDP2, TIMD4, TMC2, TMEFF2, TMEM170B, TMEM18, TMTC1, TMTC2, TNR, TPK1, TPST1, TPST2, TRABD2B, TRIM24, TRIM43B, TRPC4, TSLIG3A, TSLIG3B, TSNARE1, TTC29, TTLL11, TTLL4, TUBB2A, TUBB4B, UBE3D, UBE4B, ULK1, UNC5C, UNC5D, UNC79, USP22, VAMP7, VANGL1, VAT1L, VTI1A, VWA3B, VWC2, WDR25, WNK2, WSCD2, XPO1, XRCC3, YPEL2, YTHDC2, YWHAQ, ZBTB1, ZBTB18, ZBTB43, ZBTB7C, ZFHX3, ZNF143, ZNF251, ZNF326, ZNF366, ZNF367, ZNF442, ZNF462, ZNF532, ZNF608, ZNF665, ZNF672, ZNF703, ZPBP, ZRANB1, ZSCAN1
